Paper: PMC8092257
Gene lists read by software from the paper's tables and supplementary files (Rummagene). Names were converted to human gene symbols, whatever the organism studied; row order is not kept.

Column: mBio.00588-21_st004.xlsx-darkorange-Unnamed_1
Genes (82): ABCA13, ACE, ACP3, ACTR2, ADAM17, ADGRG3, AGPAT2, ALDOA, ALDOC, ALOX5, AMPD3, ANPEP, ANXA2, ANXA3, AP2A2, APAF1, ARG1, ARMC8, ARSA, ARSB, ATP11A, ATP6AP2, ATP6V0A1, ATP6V0C, ATP8A1, ATP8B4, B2M, BST1, C5AR1, CAMP, CAP1, CAPN1, CD44, CD47, CD53, CD63, CD68, CHRNB4, CKAP4, CLEC5A, CMTM6, CPNE3, CRISPLD2, CSTB, CTSB, CTSH, CTSS, CXCL5, CXCR2, CYFIP1, CYSTM1, DEGS1, DGAT1, DLC1, DNAJC13, DOK3, DYNC1H1, ENPP4, EPX, FABP5, FCER1G, FGR, FPR1, FPR2, FUCA1, FUCA2, GCA, GMFG, GPR84, HK3, HSPA1A, HSPA8, IQGAP1, IQGAP2, IRAK4, ITGAV, KCNAB2, LAMP2, LAMTOR1, LAMTOR3, LCN2, LGALS3

Column: mBio.00588-21_st004.xlsx-darkorange-Unnamed_2
Genes (82): ABCA13, ACP3, ACTR2, ADGRG3, AGPAT2, ALDOA, ALDOC, ALOX5, AMPD3, ANPEP, ANXA2, ANXA3, AP2A2, APAF1, ARG1, ARMC8, ARSA, ARSB, ATP11A, ATP6AP2, ATP6V0A1, ATP6V0C, ATP8A1, ATP8B4, B2M, BST1, C5AR1, CAMP, CAP1, CAPN1, CD44, CD47, CD53, CD63, CD68, CHRNB4, CKAP4, CLEC5A, CMTM6, CPNE3, CRISPLD2, CSTB, CTSB, CTSH, CTSS, CXCR2, CYFIP1, CYSTM1, DEGS1, DGAT1, DLC1, DNAJC13, DNASE1L3, DOK3, DYNC1H1, ENPP4, EPX, FABP5, FCER1G, FGR, FPR1, FPR2, FUCA1, FUCA2, GCA, GMFG, GPR84, HK3, HSPA1A, HSPA8, IQGAP1, IQGAP2, ITGAV, KCNAB2, LAMP2, LAMTOR1, LAMTOR3, LCN2, LGALS3, LPCAT1, LRG1, LTF

Column: mBio.00588-21_st004.xlsx-darkorange-Unnamed_3
Genes (82): ABCA13, ACP3, ACTR2, ADGRG3, AGPAT2, ALDOA, ALDOC, ALOX5, AMPD3, ANPEP, ANXA2, ANXA3, AP2A2, APAF1, ARG1, ARMC8, ARSA, ARSB, ATP11A, ATP6AP2, ATP6V0A1, ATP6V0C, ATP8A1, ATP8B4, B2M, BST1, C5AR1, CAMP, CAP1, CAPN1, CD44, CD47, CD53, CD63, CD68, CHRNB4, CKAP4, CLEC5A, CMTM6, CPNE3, CRISPLD2, CSTB, CTSB, CTSH, CTSS, CXCR2, CYFIP1, CYSTM1, DEGS1, DGAT1, DLC1, DNAJC13, DOK3, DYNC1H1, ENPP4, EPX, FABP5, FCER1G, FGR, FPR1, FPR2, FUCA1, FUCA2, GCA, GMFG, GPR84, HK3, HSPA1A, HSPA8, IQGAP1, IQGAP2, ITGAV, KCNAB2, LAMP2, LAMTOR1, LAMTOR3, LCN2, LGALS3, LPCAT1, LRG1, LTF, MAN2B1

Column: mBio.00588-21_st004.xlsx-darkorange-Unnamed_4
Genes (82): ACOD1, ADAMTS12, ALOX5, ANKRD1, ANXA1, BATF, BCL2L1, BCL6, CACTIN, CASP3, CCL19, CCL20, CDK9, CEBPD, CHUK, CIB1, CISH, CLCF1, CNTFR, CRK, CSF1, CSF2, CSF2RB, CSF3R, CX3CL1, DAB2IP, FN1, FOXH1, FOXO3, FPR1, GAB2, GAPDH, GATA3, GPER1, GSK3A, HAS2, HCLS1, HGF, HMOX1, HSP90B1, HSPA8, HYAL2, HYAL3, ICAM1, IFNAR2, IFNB1, IFNGR1, IFNGR2, IFNLR1, IL10, IL10RB, IL13RA1, IL18BP, IL18R1, IL19, IL1B, IL1R1, IL1R2, IL1RAP, IL1RN, IL20RA, IL20RB, IL22RA2, IL23R, IL2RB, IL31RA, INPP5K, IRAK2, IRAK4, IRF8, JAK1, JAK2, JUNB, LBP, LCN2, LRP8, LRRC3, MAPK11, MAPK13, MCL1, MMP3, MMP9

Column: mBio.00588-21_st004.xlsx-darkorange-Unnamed_5
Genes (82): ADAM17, ADAR, ALOX5, ANXA1, ANXA2, ARF1, B2M, BATF, BCL2L1, BCL6, BRWD1, CAPZA1, CASP3, CCL19, CCL20, CD300LF, CD44, CDC42, CEBPD, CFL1, CHUK, CIITA, CISH, CLCF1, CNTFR, CRK, CSF1, CSF2, CSF2RB, CSF3R, CX3CL1, CXCL11, CXCL5, EPO, FBXW11, FN1, FOXO3, FPR1, GAB2, GATA3, GPR35, HGF, HMOX1, HNRNPF, HSP90B1, HSPA8, ICAM1, IFI35, IFNAR2, IFNB1, IFNGR1, IFNGR2, IFNLR1, IKBKG, IL10, IL10RB, IL12RB2, IL13RA1, IL15RA, IL17RA, IL18BP, IL18R1, IL19, IL1B, IL1R1, IL1R2, IL1RAP, IL1RN, IL20RA, IL20RB, IL22RA2, IL23R, IL2RB, IL31RA, ILK, IRAK2, IRAK4, IRF2, IRF6, IRF8, IRF9, ISG20

Column: mBio.00588-21_st004.xlsx-darkorange-Unnamed_7
Genes (72): LPCAT1, LRG1, LTF, MAN2B1, MAPK14, MCEMP1, MGAM, MMP25, MMP8, MMP9, MS4A3, MVP, NCKAP1L, NCSTN, NFAM1, NFASC, OLFM4, OLR1, OSTF1, PAFAH1B2, PDXK, PGLYRP1, PGM2, PKM, PLAU, PLAUR, PNP, PRDX6, PRG2, PRG3, PSMA2, PSMD1, PSMD12, PTAFR, PTGES2, PTPN6, PTPRJ, PTX3, RAB10, RAB18, RAB31, RAB3D, RAB44, RAB4B, RAB5C, RAB6A, RAP1B, RAP2B, RAP2C, RETN, RHOG, S100A11, S100A9, SDCBP, SELL, SERPINB10, SIRPA, SLC11A1, SLCO4C1, SLPI, STING1, STOM, STXBP2, TCIRG1, TLR2, TMBIM1, TNFRSF1B, TRPM2, TSPAN14, TYROBP, VCL, VCP

Column: mBio.00588-21_st004.xlsx-darkorange-Unnamed_8
Genes (69): MAN2B1, MAPK14, MCEMP1, MGAM, MMP25, MMP8, MMP9, MS4A3, MVP, NCKAP1L, NCSTN, NFAM1, NFASC, OLFM4, OLR1, OSTF1, PAFAH1B2, PDXK, PGLYRP1, PGM2, PKM, PLAU, PLAUR, PNP, PRDX6, PRG2, PRG3, PSMA2, PSMD1, PSMD12, PTAFR, PTGES2, PTPN6, PTPRJ, PTX3, RAB10, RAB18, RAB31, RAB3D, RAB44, RAB4B, RAB5C, RAB6A, RAP1B, RAP2B, RAP2C, RETN, RHOG, S100A11, S100A9, SDCBP, SELL, SERPINB10, SIRPA, SLC11A1, SLCO4C1, SLPI, STING1, STOM, STXBP2, TCIRG1, TLR2, TMBIM1, TNFRSF1B, TRPM2, TSPAN14, TYROBP, VCL, VCP

Column: mBio.00588-21_st004.xlsx-darkorange-Unnamed_9
Genes (68): MAPK14, MCEMP1, MGAM, MMP25, MMP8, MMP9, MS4A3, MVP, NCKAP1L, NCSTN, NFAM1, NFASC, OLFM4, OLR1, OSTF1, PAFAH1B2, PDXK, PGLYRP1, PGM2, PKM, PLAU, PLAUR, PNP, PRDX6, PRG2, PRG3, PSMA2, PSMD1, PSMD12, PTAFR, PTGES2, PTPN6, PTPRJ, PTX3, RAB10, RAB18, RAB31, RAB3D, RAB44, RAB4B, RAB5C, RAB6A, RAP1B, RAP2B, RAP2C, RETN, RHOG, S100A11, S100A9, SDCBP, SELL, SERPINB10, SIRPA, SLC11A1, SLCO4C1, SLPI, STING1, STOM, STXBP2, TCIRG1, TLR2, TMBIM1, TNFRSF1B, TRPM2, TSPAN14, TYROBP, VCL, VCP

Column: mBio.00588-21_st004.xlsx-darkorange-Unnamed_10
Genes (56): MYC, NFE2L2, NLRP12, NPNT, NUMBL, OCSTAMP, OSM, PDE12, PDE2A, PID1, PIK3CB, PIM1, PTAFR, PTGIS, PTGS2, PTPN12, PTPN13, PTPN14, PTPN6, RELA, RHOU, RIPK1, RIPOR2, RTN4RL2, SBNO2, SDC1, SELPLG, SOCS1, SOCS3, SOCS5, STAT1, STAT2, STAT3, STAT5B, TCF7, TEC, TGFB1, TIMP1, TNF, TNFRSF1A, TNFRSF1B, TNFRSF21, TYK2, UBC, UBE2G2, UBE2K, VAV1, VCAM1, VEGFA, VIM, WNT5A, XBP1, YBX3, YWHAZ, ZEB1, ZFP36

Column: mBio.00588-21_st004.xlsx-darkorange-Unnamed_11
Genes (88): JAK1, JAK2, JUNB, KARS1, LBP, LCN2, LCP1, LEP, LEPR, LMNB1, LRP8, LRRC3, LTBR, MAP3K14, MCL1, MMP3, MMP9, MSN, MTAP, MYC, MYD88, NCAM1, NFKBIA, NGFR, NOD1, NUMBL, OSM, PAK2, PDCD4, PIK3CB, PIM1, PSMA1, PSMA2, PSMA3, PSMC1, PSMD1, PSMD12, PSMD5, PSMF1, PTAFR, PTGS2, PTK2B, PTPN6, RAP1B, RELA, RHOU, RIPK1, RTN4RL2, SAMHD1, SDC1, SOCS1, SOCS3, SOCS5, SOD2, SQSTM1, STAT1, STAT2, STAT3, STAT5B, TALDO1, TEC, TGFB1, TIMP1, TNF, TNFRSF14, TNFRSF18, TNFRSF1A, TNFRSF1B, TNFRSF21, TNFRSF4, TNFRSF8, TNFSF13B, TNFSF14, TNFSF18, TRIM21, TRIM25, TRIM31, TRIM38, TRIM8, TSLP, TYK2, UBC, VAV1, VCAM1, VEGFA, VIM, YWHAZ, ZEB1

Column: mBio.00588-21_st004.xlsx-darkseagreen-plasma_membrane_bounded_cell_projection_assembly
Genes (131): ABCC4, ABLIM2, ABLIM3, ACTN2, ACTR2, ACTR3, AIF1, ANO6, ARFIP2, ARHGEF6, ARHGEF7, ARL3, ARL6, ASAP1, ATP6V0D1, ATP6V1D, B9D1, BBS1, BBS2, BBS5, BBS7, BBS9, CBY1, CBY3, CC2D2A, CCDC88A, CDC14A, CDC14B, CDH13, CEP126, CEP131, CEP164, CEP19, CEP290, CEP41, CEP89, CFAP221, CFAP263, CIBAR1, CILK1, CYFIP1, DNAAF1, DNAH6, DRC2, DYNC2H1, DYNLL1, DYNLL2, DZIP1, DZIP1L, EMP2, EMP3, FAM161A, FBF1, FGD1, FGD3, FGD4, FGD5, FGD6, FLNA, GALNT11, GSN, HDAC6, IFT122, IFT172, IFT20, IFT38, IFT43, IFT46, IFT52, IFT56, IFT57, IFT74, IFT81, IFT88, IQCB1, KIF3A, KIT, MKKS, MKS1, MTSS1, MYLK, NHERF1, NPHP3, NTN1, NUDCD3, OCRL, OFD1, OPHN1, P2RX7, PARVB, PCNT, PMP22, POC1B, PPP1R9B, PTPDC1, PTPRO, RAB17, RAB23, RAB8A, RAPGEF2, RFX3, RFX4, RILP, RILPL1, RILPL2, S1PR1, SCLT1, SHTN1, SNAP29, SPATA13, SRGAP2, SSX2IP, STK26, STK36, TBC1D32, TCTN1, TCTN2, TCTN3, TMEM17, TMEM216, TMEM231, TMEM237, TNIK, TTBK2, TTLL3, UBXN10, UNC119B, VCL, VSTM5, WDR19, WDR35

Column: mBio.00588-21_st004.xlsx-darkseagreen-cilium_assembly
Genes (131): ABCC4, ABLIM3, ACTR1A, ACTR2, ACTR3, AKAP9, ARL3, ARL6, ASAP1, ATP6V0D1, ATP6V1D, B9D1, BBOF1, BBS1, BBS10, BBS2, BBS5, BBS7, BBS9, C2CD3, CBY1, CBY3, CC2D2A, CCDC13, CCDC39, CDC14A, CDC14B, CEP126, CEP131, CEP135, CEP164, CEP19, CEP192, CEP250, CEP290, CEP41, CEP57, CEP78, CEP89, CFAP206, CFAP221, CFAP263, CIBAR1, CILK1, CKAP5, CLASP1, DCTN1, DNAAF1, DNAAF11, DNAH6, DRC2, DYNC1I2, DYNC2H1, DYNC2LI1, DYNLL1, DYNLL2, DYNLRB1, DZIP1, DZIP1L, FAM161A, FBF1, FLNA, GALNT11, GSN, HAUS2, HAUS4, HAUS5, HAUS7, HAUS8, HDAC6, IFT122, IFT140, IFT172, IFT20, IFT25, IFT38, IFT43, IFT46, IFT52, IFT57, IFT74, IFT81, IFT88, IQCB1, KIF17, KIF3A, KIF3C, KIFAP3, MARK4, MKKS, MKS1, NDE1, NEK2, NINL, NPHP1, NPHP3, NPHP4, NUDCD3, OCRL, OFD1, PAFAH1B1, PCNT, POC1B, PPP2R1A, PRKACA, PRKAR2B, PTPDC1, RAB11A, RAB17, RAB23, RAB3IP, RAB8A, RFX3, RFX4, RILP, RILPL1, RILPL2, SCLT1, SDCCAG8, SNAP29, SPATA6, SSNA1, SSX2IP, STK36, TBC1D32, TCTN1, TCTN2, TCTN3, TMEM17, TMEM216, TMEM231

Column: mBio.00588-21_st004.xlsx-darkseagreen-transmembrane_receptor_protein_tyrosine_kinase_signaling_pathway
Genes (131): ABL1, ACTR2, ACTR3, AKT1, ANGPT1, ANGPT2, AP2A1, AP2A2, AP2M1, AP3S1, APH1A, ARHGEF28, ARHGEF7, ARPC1A, ARPC3, ARPC4, ATP6AP1, ATP6V0A2, ATP6V0A4, ATP6V0D1, ATP6V0E2, ATP6V1A, ATP6V1C2, ATP6V1D, ATP6V1E1, ATP6V1E2, ATP6V1G1, ATP6V1H, AXL, BAIAP2, BAIAP2L1, BAIAP2L2, BCAR1, BDKRB2, BDNF, BMPR2, BRK1, BTK, CAV2, CD3E, CD4, CD7, CD8A, CDC42, CEP57, CHN1, CHRNA3, CNKSR1, CSF1R, CSK, CYFIP1, CYFIP2, DNM1, DOCK1, EFNA1, EFNA2, EFNA3, EFNA4, EFNB1, EFS, EIF2AK3, ELMO2, EPHA10, EPHA2, EPHA3, EPHA7, EPHB3, EPHB4, EPHB6, ERBB2, ESRP1, FER, FES, FGF10, FGF18, FGF22, FGF3, FGF5, FGF9, FGFR2, FGFR3, FGFR4, FGFRL1, FLRT2, FLT1, FLT3, FLT4, FOXO1, FRK, FRS3, GAB1, GHR, GIGYF2, GIT1, GPLD1, HGF, HRAS, IDE, IL31RA, ITGAV, KALRN, KDR, KIF16B, KIT, LCK, MAPK13, MAPK14, MAPK3, MAPKAPK2, MAPKAPK3, MMP2, MPZL1, MST1R, MTSS1, NCBP1, NCKAP1, NCKAP1L, NCSTN, NEDD9, NELL2, NGEF, NGFR, NTF3, NTRK2, NTRK3, PAK1, PAK3, PDGFA, PDGFD, PDK2, PGF

Column: mBio.00588-21_st004.xlsx-darkseagreen-cellular_protein_modification_process
Genes (131): AAK1, ABL1, ACVR1, ACVR1C, ADAM10, ADM2, AGA, AKT1, ALG5, ALOX12B, AMBN, ANO8, ANXA1, APOA1, APOA2, APP, ARSA, ARSB, ARSJ, ARSK, ASB10, ASB11, ASB16, ASB2, ASB3, ASB7, ASB8, ATE1, ATG10, ATG4C, ATG7, ATM, AURKB, B3GALNT1, B3GALT4, B3GALT5, B3GNT2, B3GNT6, B3GNT9, B4GALT7, BAP1, BCR, BMP2, BMPR1A, BPIFB2, BRSK1, BRSK2, BTBD1, BTBD6, BTK, CAMK2D, CAMK4, CAND1, CCDC22, CCNF, CDC14B, CDC42BPA, CDH2, CDK10, CDK13, CDK14, CDK15, CDK16, CDK18, CDK8, CDK9, CDKL2, CEL, CHGB, COG7, COL3A1, COMMD1, COPS5, COPS7A, COPS7B, COPS8, CPE, CREB1, CSK, CSNK1A1, CSNK1G3, CTBP1, CTDNEP1, CTDSP1, CTDSP2, CTH, CUL3, CUL4A, CUL4B, CUL7, CUL9, DAPK1, DAPK2, DAPK3, DCAF11, DCAF17, DCAF4, DCAF5, DCAF6, DCAF7, DCAF8, DCUN1D1, DDA1, DDB1, DDOST, DMP1, DOLK, DSTYK, DUSP29, DUSP6, DUSP7, DUSP8, DYRK1A, DYRK1B, DYRK2, EGLN3, EIF2AK3, EIF2AK4, ERBB2, ERG, EVPL, FAM20A, FAM20C, FASTK, FBN1, FBXL14, FBXL16, FBXL18, FBXL19, FBXL2, FBXL22

Column: mBio.00588-21_st004.xlsx-darkseagreen-protein_phosphorylation
Genes (131): AAK1, ABL1, ACOD1, ACVR1, ACVR1C, ADAM10, ADM2, AKT1, APP, ATM, AURKB, BCR, BMP10, BMP2, BMPR1A, BRSK1, BRSK2, BTK, CAMK1D, CAMK2D, CAMK2G, CAMK4, CAMKK1, CAMKV, CDC42BPA, CDC7, CDK10, CDK13, CDK14, CDK15, CDK16, CDK18, CDK8, CDK9, CDKL2, CILK1, CREB1, CRY1, CSF1R, CSK, CSNK1A1, CSNK1G1, CSNK1G3, CSNK2B, CTBP1, DAB2IP, DAPK1, DAPK2, DAPK3, DGKQ, DSTYK, DYRK1A, DYRK1B, DYRK2, EFEMP1, EGFR, EIF2AK1, EIF2AK3, EIF2AK4, EPHA3, EPHB3, EPHB4, ERBB2, ERG, FAM20A, FAM20C, FASTK, FER, FES, FGFR2, FGFR3, FGFR4, FLT1, FLT3, FLT4, FRK, GAS6, GMFG, GSK3B, GTF2H1, GTF2H4, HIPK2, IGFBP3, IKBKB, IRAK1, KDR, KIT, KSR1, LATS2, LCK, LIMK1, MAP2K6, MAP3K10, MAP3K11, MAP3K12, MAP3K13, MAP3K2, MAP3K20, MAP3K21, MAP3K3, MAP3K6, MAP4K1, MAPK10, MAPK13, MAPK14, MAPK3, MAPK4, MAPK6, MAPK8, MAPK9, MAPKAPK2, MAPKAPK3, MAPKAPK5, MARK4, MAST2, MAST3, MAST4, MEX3B, MINK1, MKNK1, MYLK2, MYLK3, MYOD1, NEK10, NEK2, NEK3, NEK4, NEK7, NIM1K, NLK, NRBP1

Column: mBio.00588-21_st004.xlsx-darkseagreen-cilium_assembly_1
Genes (15): IFT56, TMEM237, TNPO1, TOGARAM1, TTBK2, TTC21B, TTLL3, TUBB4B, TUBG1, UBXN10, UNC119B, WDR19, WDR35, YWHAE, ZMYND10

Column: mBio.00588-21_st004.xlsx-darkseagreen-transmembrane_receptor_protein_tyrosine_kinase_signaling_pathway_1
Genes (57): MTCL2, PIK3C2A, PIK3CB, PIK3R1, PIK3R2, PIK3R3, PLCB1, POLR2A, POLR2C, POLR2D, POLR2E, POLR2G, POLR2H, POLR2I, POLR2K, POLR2L, PRKD1, PRLR, PSEN1, PSEN2, PTBP1, PTK2, PTPN11, PTPRG, PTPRT, PXN, RAB14, RAPGEF2, RASGRP4, RGS14, RHOA, ROCK1, SDC2, SETX, SH2D6, SHC1, SHC2, SHC3, SHOC2, SIRT2, SLA2, SORT1, SOS1, SPRED2, SRC, SULF2, TEK, TIA1, TIAL1, TSC2, TYK2, VAV2, VEGFA, VEGFC, WASL, YES1, ZFYVE27

Column: mBio.00588-21_st004.xlsx-darkseagreen-cellular_protein_modification_process_1
Genes (136): CILK1, FBXL4, FBXL5, FBXL7, FBXO10, FBXO11, FBXO17, FBXO2, FBXO31, FBXO32, FBXO41, FBXO6, FBXO9, FBXW2, FBXW5, FBXW7, FBXW8, FBXW9, FEM1A, FEM1B, FER, FES, FRK, FSTL1, FSTL3, FUCA2, FUT1, FUT7, GAS6, GGCX, GMFG, GOLGA2, GPAA1, GPC3, GSK3B, HIF3A, HIPK2, HLCS, HRC, ICMT, IGFBP3, IGFBP4, IGFBP5, IKBKB, IRAK1, IVL, KCTD6, KCTD7, KEAP1, KLHL13, KLHL20, KLHL21, KLHL25, KLHL3, KLHL41, KLHL5, KRT2, KSR1, LAMB1, LAMB2, LARGE1, LATS2, LCK, LGALS1, LHPP, LIMK1, LOXL1, LOXL2, MACROD2, MAN2A1, MAN2B2, MANBA, MAP3K11, MAP3K12, MAP3K13, MAP3K2, MAP3K20, MAP3K21, MAP3K6, MAP4K1, MAPK10, MAPK3, MAPK4, MAPK6, MAPK8, MAPK9, MAPKAPK2, MARK4, MAST2, MBTPS1, MELTF, MEN1, MEX3B, MINK1, MKNK1, MMP15, MPI, MSRA, MTMR2, MTMR4, MTMR6, MTMR7, MXRA8, MYLK3, MYOD1, NEK10, NEK2, NEK3, NEK4, NEK7, NGLY1, NIM1K, NLK, NOTUM, NPC1, NRBP1, NRBP2, NUAK1, NUCB1, OBSL1, P3H1, P4HB, PAK1, PCSK9, PDPK1, PDXP, PEAK1, PGP, PHEX, PHKA1, PHKB, PHLPP1, PHPT1, PICK1, PIGH, PIGK

Column: mBio.00588-21_st004.xlsx-darkseagreen-protein_phosphorylation_1
Genes (84): NRBP2, NTRK2, NUAK1, PAK1, PDPK1, PEAK1, PHKA1, PHKB, PHKG1, PICK1, PIK3C3, PIK3CB, PIK3CD, PIK3R4, PINK1, PKD1, PKN2, PKN3, PLK2, PNCK, PPP3CB, PRDX4, PRKAA1, PRKAB1, PRKACA, PRKACB, PRKAG1, PRKAR1B, PRKCB, PRKCH, PRKCZ, PRKD1, PRKDC, PSKH1, PTK2, PTPN6, RAF1, RARA, RET, ROS1, RPS6KA1, RPS6KA2, RPS6KA4, RPS6KA5, RPS6KA6, RPS6KB1, SBK1, SMAD7, SNRK, SRC, SRPK1, SRPK2, STK10, STK16, STK24, STK25, STK26, STK32B, STK33, STK36, STK38, STK38L, STK4, TAOK2, TAOK3, TEK, TESK2, TGFB2, TGFBR1, TGFBR3, TLR7, TNIK, TTBK2, TYK2, UHMK1, ULK2, ULK3, USP15, VRK2, WNK1, WNK2, WNK3, WNK4, WNT11

Column: mBio.00588-21_st004.xlsx-darkseagreen-cellular_protein_modification_process_2
Genes (136): PIGS, PIGU, PIK3C3, PIK3CB, PIK3CD, PIK3R4, PINK1, PKN2, PKN3, PLK2, PLOD1, PMM2, POMT1, POMT2, PORCN, PPM1A, PPM1D, PPM1G, PPP1CA, PPP1CB, PPP2CA, PPP2R1A, PPP2R5A, PPP2R5D, PPP3CB, PRKAA1, PRKAB1, PRKACA, PRKACB, PRKAG1, PRKAR1B, PRKCB, PRKCH, PRKCSH, PRKCZ, PRKD1, PRKDC, PSMA2, PSMA3, PSMB5, PSMB7, PSMC1, PSMC3, PSMC4, PSMC6, PSMD1, PSMD11, PSMD12, PSMD13, PSMD2, PSMD3, PSMD5, PSME3, PTAR1, PTP4A2, PTPN14, PTPN5, PTPN6, PTPN7, PTPN9, PTPRB, PTPRD, PTPRN2, PTPRO, PTPRR, PTPRS, PTPRT, PTPRU, PTPRZ1, RAB11A, RAB1B, RAB2A, RAB38, RAB3A, RAB8A, RABGGTA, RAF1, RARA, RBBP5, RET, RHBDD1, RNF7, ROS1, RPS6KA1, RPS6KA2, RPS6KA4, RPS6KA5, RPS6KA6, RPS6KB1, SBF1, SDC2, SDHAF2, SENP8, SERP2, SKP2, SLC35A1, SNRK, SOCS5, SPARCL1, SPSB2, SPSB3, SPSB4, SRPK1, SRPK2, ST3GAL4, ST6GALNAC2, ST8SIA2, STC2, STK10, STK16, STK24, STK25, STK26, STK36, STK38, STK38L, STK4, STYXL1, SUMF1, SUMF2, TAOK3, TESK2, TGFB2, TGFBR1, TIMM50, TNIK, TRIOBP, TULP4, TYK2, UBA7, UBE2E1, UBE2M, UBL4A, UBLCP1, USP25, VHL

Column: mBio.00588-21_st004.xlsx-darkseagreen-cellular_protein_modification_process_3
Genes (13): NTAQ1, VRK2, VWA1, WDR45, WDTC1, WIPI2, WNK1, WNK2, WNK3, WNK4, WNT11, YES1, ZBTB16

Column: mBio.00588-21_st004.xlsx-brown-transmembrane_receptor_protein_tyrosine_kinase_signaling_pathway
Genes (38): ABL1, ATP6V1C1, ATP6V1E1, ATP6V1G2, CSK, ELMO2, EPHA1, EPHB3, ESRP2, FGF23, FGR, FIBP, FLT4, FOXO1, FRS3, GAB1, GPLD1, IRS1, KDR, KLB, MAPK1, MAPK3, MATK, PDK2, PIK3R2, POLR2A, POLR2B, POLR2J, PRKD2, PSENEN, RAPGEF1, RASGRP4, SIPA1L1, SLA, STAT3, TEK, TSC2, VAV3

Column: mBio.00588-21_st004.xlsx-brown-protein_autophosphorylation
Genes (21): ABL1, ATP13A2, ATR, CAMKK2, CSK, DAPK2, EIF2AK2, EPHA1, EPHB3, FGR, FLT4, KDR, MAPK3, MATK, MEX3B, MINK1, PIM1, PIM3, PRKD2, SLA, TEK

Column: mBio.00588-21_st004.xlsx-brown-phosphorylation
Genes (35): ABL1, BCKDK, BIRC6, CAMKK2, CDC25B, CDC42BPB, CDC42BPG, CHCHD10, CILK1, CSK, CSNK1G2, DAPK2, DGKE, DGKQ, EIF2AK2, FGR, GALK2, GNPTAB, HUNK, MAP4K5, MAPK1, MAPK3, MATK, MEX3B, MINK1, NEK1, NEK3, PIM1, PIM3, PKN1, PNKP, PRKD2, SRPK2, STAT3, TEFM

Column: mBio.00588-21_st004.xlsx-brown-positive_regulation_of_endothelial_cell_migration
Genes (12): AAMP, ABL1, BCAS3, CD40, FLT4, GPLD1, ITGB1BP1, KDR, NOS3, PLCG1, PRKD2, TEK

Column: mBio.00588-21_st004.xlsx-brown-response_to_insulin
Genes (11): FOXO1, GOT1, GPLD1, IRS1, KAT2B, OGT, PDE3B, PIK3R2, SLC2A4, TSC1, XBP1

Column: mBio.00588-21_st004.xlsx-lightblue-cytokine-mediated_signaling_pathway
Genes (40): ADAM17, ADAR, BCL2L1, BIRC2, BST2, CCL17, CCL19, CCL22, CCL5, CD300LF, CD44, CD80, CD86, CDKN1A, CISH, CSF1, CSF3, CTF1, CXCL10, CXCL11, CXCL13, CXCL5, CXCL9, DUOX2, EBI3, EREG, FER, FOS, FOXC1, FOXO3, FSCN1, GPR35, GRB2, HCK, HFE, HMOX1, IFNG, IFNK, IL10RA, IL12A

Column: mBio.00588-21_st004.xlsx-lightblue-cellular_response_to_cytokine_stimulus
Genes (40): ACOD1, BCL2L1, CCL17, CCL19, CCL22, CCL5, CCR7, CD80, CD86, CDKN1A, CISH, CSF1, CSF3, CTF1, CXCL10, DHX9, DPYSL3, DUOX2, EREG, FER, FOS, FOXC1, FOXO3, FSCN1, GAS6, GRB2, HAS2, HCK, HCLS1, HMOX1, IFNK, IL10RA, IL12A, IL12B, IL17F, IL1A, IL1R1, IL1RN, IL20RB, IL36R

Column: mBio.00588-21_st004.xlsx-lightblue-response_to_cytokine
Genes (38): ADAR, BCL2L1, BST2, CASP8, CCR7, CD274, CSF3, DPYSL3, EIF2AK2, HCLS1, IKBKE, IL1R1, IL23R, IL36R, IRAK3, ISG15, ITIH4, JAK3, JUN, JUNB, JUND, LGALS9, MAPKAPK2, MYD88, NLRP12, PML, PTPN13, PTPN2, PTPN23, REL, RIPK1, SELE, SHMT2, TBK1, TNFRSF11A, TRAFD1, TRIM56, XAF1

Column: mBio.00588-21_st004.xlsx-lightblue-response_to_lipopolysaccharide
Genes (40): ACOD1, ADAM17, CD14, CD274, CD80, CD86, CXCL10, CXCL11, CXCL13, CXCL5, CXCL9, FER, GFI1, IL12A, IL23R, IRAK3, JUN, JUNB, JUND, LBP, LGALS9, MAPKAPK2, NGFR, NR1I3, OTUD5, PTPN22, SBNO2, SCARB1, SELE, TIRAP, TNFRSF11A, TNFRSF1B, TNFRSF9, TNFSF4, TNIP1, TNIP2, TNIP3, TRIB1, TRIM6, ZC3H12A

Column: mBio.00588-21_st004.xlsx-lightblue-response_to_molecule_of_bacterial_origin
Genes (28): ACOD1, ADAM17, CD14, CXCL10, CXCL11, CXCL13, CXCL5, CXCL9, FER, IL12A, IL23R, IRAK3, JUN, JUNB, JUND, LBP, LGALS9, MAPKAPK2, NGFR, OTUD5, PTPN22, SELE, TIRAP, TNFRSF11A, TNFRSF1B, TNFRSF9, TRIB1, TRIM6

Column: mBio.00588-21_st004.xlsx-lightblue-cytokine-mediated_signaling_pathway_1
Genes (47): IL12B, IL17C, IL17F, IL17RA, IL18RAP, IL1A, IL1R1, IL1RN, IL20RB, IL22, IL23R, IL27, IL2RA, IL2RG, IL33, IL36R, IRAK3, IRF2, IRF9, ISG15, ITGAM, JAK3, JUNB, LBP, LCN2, LEPR, LIF, LRRC4, LTA, MUC1, MYC, MYD88, NFKBIA, NGFR, NOD1, NOD2, NUMBL, OAS2, OAS3, OSM, PDGFB, PIK3CD, PML, PRKCD, PSMA4, PSMA5, PSMA7

Column: mBio.00588-21_st004.xlsx-lightblue-cellular_response_to_cytokine_stimulus_1
Genes (47): IL22, IL23R, IL2RA, IL2RG, IRAK3, ITGAM, JAK3, JUNB, LBP, LCN2, LGALS9, LIF, LRCH1, LRRC4, MUC1, MYC, NLRP12, NUMBL, OCSTAMP, OSM, PDE1B, PIK3CD, PTAFR, PTPN13, PTPN2, PTPN23, RHOU, RIPK1, SBNO2, SELPLG, SOCS1, SOCS2, SOCS3, SOX9, STAT2, STAT4, TANK, TBK1, TNF, TNFRSF1B, TRIM6, UBB, VAV1, VCAM1, ZC3H12A, ZFP36L1, ZFP36L2

Column: mBio.00588-21_st004.xlsx-lightblue-cytokine-mediated_signaling_pathway_2
Genes (34): PSMB10, PSMB8, PSMB9, PSME1, PSME2, PTAFR, RAP1B, RHOU, RIPK1, SAMHD1, SERPINB2, SOCS1, SOCS2, SOCS3, STAT2, STAT4, SYK, TANK, TNF, TNFRSF11A, TNFRSF1B, TNFRSF9, TNFSF13B, TNFSF14, TNFSF15, TNFSF4, TNFSF8, TNFSF9, TNIP2, TRIM26, UBB, VAV1, VCAM1, XAF1
